Paper: PMC6418220
Source: Rummagene, which extracts columns of genes from supplementary tables. Genes are given as human symbols even where the study used another organism, and not in the table's order.

Column: 41467_2019_9184_MOESM6_ESM.xlsx-DataS3-Unnamed_6; 41467_2019_9184_MOESM7_ESM.xlsx-DataS4-Unnamed_6
Caption: least one cis-located gene (FDR 10%; range 1–9 associated genes/region; within +/−1Mb; Supplementary Data **3**)  Supplementary Data 3
Genes (44): KLB, TSKU, GNA15, LCN2, CD7, RAC3, SLC25A10, ANAPC11, CYP11A1, PRR11, VENTX, GPR137B, FURIN, TMEM156, GNG7, MRPL12, LOXL1, LRPPRC, IDH2, CDC42BPA, CD276, ECHS1, TLR6, HDDC3, CSK, MKNK2, AACS, LEFTY2, TRUB2, FAM107B, NIBAN2, GDPD1, RPL9, FASN, PCYT2, SLC16A3, DCXR, WDR19, REEP6, ITPKB, MTA3, SLCO3A1, CA4, BNIP3
